Paper: PMC5387862
Source: Rummagene, which extracts columns of genes from supplementary tables. Genes are given as human symbols even where the study used another organism, and not in the table's order.

Column: v1.xml-Table_1-Gene
Genes (9): COL4A1, HSPG2, COL18A1, AGRN, LAMB2, LAMA2, COL6A1, COL17A1, COL7A1
